Paper: PMC9986671 (part 35 of 57)
Source: Rummagene, which extracts columns of genes from supplementary tables. Genes are given as human symbols even where the study used another organism, and not in the table's order.

Column: 41598_2023_30892_MOESM3_ESM.xlsx-GSE48350-Unnamed_57
Caption: infection (Fig. 1a and Supplementary 1). Pathway Analysis of upregulated genes showed AGE-RAGE and p5**3**  Supplementary Information 3
Genes (46): BRAF CCDC6 CCNT1 CEP68 CIAPIN1 COPZ1 DDA1 EIF5 ENOPH1 FNTB HBP1 HPS3 HYOU1 KCNC1 LIN52 LRRC49 MED13 MED27 MIEF2 MTMR10 MYBBP1A NEDD8-MDP1 NEFL NGLY1 NOP16 NSUN4 PCF11 PDCD6 PELI1 PHF20L1 PHF23 PIGV PKN2 PSMA1 PSMB4 SH3GLB1 SIRT1 SIRT5 SNX29 STAG1 STYXL1 TAOK2 TEX10 TUBA1B ZNF473 ZNF77

Column: 41598_2023_30892_MOESM3_ESM.xlsx-GSE48350-Unnamed_58
Caption: infection (Fig. 1a and Supplementary 1). Pathway Analysis of upregulated genes showed AGE-RAGE and p5**3**  Supplementary Information 3
Genes (43): ARF4 ASNS CENPI CHAF1A CLTC DDB2 DLGAP1 DRAP1 DUSP1 EIF5 FAM135A GOLIM4 GSTO2 HNRNPC IFT140 KCNH2 L1CAM LEO1 LGR4 LRRC7 MRPL33 MRPL46 MRPS11 MSI2 MTCH1 NRAS NSUN2 PET117 PKN2 PTPRN RSRC1 SIN3A STX5 SZRD1 TARBP2 TMC8 TMEM186 TMSB4X TOMM40L TUBB2A TUT1 YPEL5 ZNF445

Column: 41598_2023_30892_MOESM3_ESM.xlsx-GSE48350-Unnamed_59
Caption: infection (Fig. 1a and Supplementary 1). Pathway Analysis of upregulated genes showed AGE-RAGE and p5**3**  Supplementary Information 3
Genes (45): APEH APPL1 ASH1L CCDC124 CDK12 CEP89 CIAPIN1 CRAT DCBLD2 DIRAS1 DUSP1 DUSP6 ELOVL6 FASN FBH1 FBXO22 GABPA LIN37 LSM4 MAP3K5 MBLAC2 MED25 MED29 MRPL32 MRPL55 MTCH2 NEFM NSUN2 PLEKHG2 PPARA PRKAG1 PSMB1 PTRH2 SLC39A10 SMPD1 SNAPC5 SP3 STAT6 TAOK2 TCP11L2 TMEM198 TRUB1 ZNF451 ZNF57 ZSWIM3

Column: 41598_2023_30892_MOESM3_ESM.xlsx-GSE48350-Unnamed_60
Caption: infection (Fig. 1a and Supplementary 1). Pathway Analysis of upregulated genes showed AGE-RAGE and p5**3**  Supplementary Information 3
Genes (45): AP3S1 APEX1 APPL1 ARHGAP1 CRAT DLGAP3 EIF1 EMP3 FARS2 FBXW7 FOS GGA2 GPX4 HNRNPL ID3 KCNH2 KIAA1143 LAPTM4B LRRC3B LRRC47 MBD5 MED28 MRPL36 MRPL37 MRPS28 MTCH1 MTMR12 NFATC2IP NIP7 PKIG PRR14L PTEN RIF1 RNF169 SDHAF1 SIRT1 SLC39A10 SLC7A14 SNAPC3 TMEM167A TMEM177 TOMM40L YPEL3 ZNF473 ZSWIM3

Column: 41598_2023_30892_MOESM3_ESM.xlsx-GSE48350-Unnamed_61
Caption: infection (Fig. 1a and Supplementary 1). Pathway Analysis of upregulated genes showed AGE-RAGE and p5**3**  Supplementary Information 3
Genes (42): AACS ACTL6A ATAD1 ATL1 BATF2 BNIP3L BUD31 CASD1 CDKL5 CENPW CINP CNOT6L DDB1 DLGAP2 DZIP3 ETFA FBXO24 FBXO28 FNTB FOS GMPPA LETM2 LIMS1 LRCH1 LYPLAL1 MCRS1 MED15 MED19 MED25 MED29 MLLT11 MTCH2 NCDN OSBPL11 PKN2 PSMB3 RET SIRT2 SLC39A10 SLC39A13 TMEM181 URM1

Column: 41598_2023_30892_MOESM3_ESM.xlsx-GSE48350-Unnamed_62
Caption: infection (Fig. 1a and Supplementary 1). Pathway Analysis of upregulated genes showed AGE-RAGE and p5**3**  Supplementary Information 3
Genes (44): AGPS ANAPC7 ANKIB1 ARF3 ATL1 BAZ1A BCL6 DLGAP4 DUSP4 DYNLL1 ETFB FBXO22 GART GOLM2 LETM2 LGR4 MBD1 MDH1 MRPL46 MRPS17 MRPS23 NIP7 NKTR NUDT15 PDCD6 PHF20L1 PTRH1 RAD23B REL RIF1 SLC39A13 SLC7A6 SMPD3 STX6 TMEM167A TMEM53 TOMM40L TRIM8 TSR3 TUBA4A UTP25 WDR37 WDR46 ZBTB38

Column: 41598_2023_30892_MOESM3_ESM.xlsx-GSE48350-Unnamed_63
Caption: infection (Fig. 1a and Supplementary 1). Pathway Analysis of upregulated genes showed AGE-RAGE and p5**3**  Supplementary Information 3
Genes (43): ACTL6A ARMC10 BATF3 BICD1 BNIP3L CENPI CHST8 DDB2 DLD DUSP6 FARS2 FBXO21 FNTA FOS FXYD5 MBD4 MBD5 MED29 MRPL45 MTCH2 NAB1 NIPBL NOC4L NPAS4 PDCD6 PELI2 PLOD3 PQBP1 PRPF40A PTAFR PTRH1 SETD5 STAT1 SUMF2 TEX10 TMEM33 TNFRSF1A TOP2B TRAPPC10 TRIM9 TRUB1 TUBA1C UBE2E1

Column: 41598_2023_30892_MOESM3_ESM.xlsx-GSE48350-Unnamed_64
Caption: infection (Fig. 1a and Supplementary 1). Pathway Analysis of upregulated genes showed AGE-RAGE and p5**3**  Supplementary Information 3
Genes (46): ABRACL AP4M1 BABAM1 BAZ1A CASD1 CDKL3 DDA1 DGAT2 DUSP2 EGFR FARSA FBXO22 FBXO28 HEXD JOSD1 LMBR1 LRRC41 LRSAM1 LYPLA1 MBD5 MBD6 MCEE MDH2 MED14 MED28 MFNG MTF2 NFATC2IP NUDT22 PAFAH1B1 PHF20L1 PSMA5 PTP4A1 PTRH1 RARS1 RASL11A SDAD1 SETD5 SF3B5 SIRAL2 SZRD1 TAOK1 TMEM167A TNFSF8 TOMM40L UTP25

Column: 41598_2023_30892_MOESM3_ESM.xlsx-GSE48350-Unnamed_65
Caption: infection (Fig. 1a and Supplementary 1). Pathway Analysis of upregulated genes showed AGE-RAGE and p5**3**  Supplementary Information 3
Genes (44): ACTL6B ACTR8 AHCTF1 ARPC1B ATAD2 CCNDBP1 CDC25A CENPW CNPY2 CRAT EIF1AX FBXO11 FBXO24 FBXO28 FNTA FOS H2BC21 HEATR5A HSPA14 LIN37 LIN52 LRRC41 MED29 MMS19 NCAPG2 NDUFS7 NEK1 NIPBL NOC4L NRAS NUDT21 PCLO PDCD6 PHF20L1 PRR14L RIOK1 SPR SRSF5 TRUB1 TRUB2 TUBA1A USP9X VAMP8 ZNF473

Column: 41598_2023_30892_MOESM3_ESM.xlsx-GSE48350-Unnamed_66
Caption: infection (Fig. 1a and Supplementary 1). Pathway Analysis of upregulated genes showed AGE-RAGE and p5**3**  Supplementary Information 3
Genes (46): AGPS APEX1 ATOSA CHAF1A CSE1L DDB1 FASTK FBXO21 FBXO25 FBXW2 GNL2 H2BC21 IL6ST ITGB1 KCNC1 MAP3K8 MAPKAPK2 MED28 MMP24 MRPL38 MRPL40 MRPL46 MYBBP1A NFX1 NIP7 NPAS4 NRAS NSUN2 NUDT18 OAT PLOD3 PRR14L PSMA3 PTER PTGS1 PTRH2 RRP12 RSPRY1 STAT3 STX6 STX7 SZRD1 TMEFF2 TRUB2 WASHC4 YTHDF2

Column: 41598_2023_30892_MOESM3_ESM.xlsx-GSE48350-Unnamed_67
Caption: infection (Fig. 1a and Supplementary 1). Pathway Analysis of upregulated genes showed AGE-RAGE and p5**3**  Supplementary Information 3
Genes (40): AIFM1 ASH2L BYSL CAMKV CSMD2 FAM193B FBXO22 GOLIM4 GPR153 HNRNPH1 LENG1 LIN37 LRRC41 MANEAL MAP3K5 MAP3K9 MFN2 MIEF2 MRPL39 NPAS4 NRP2 NUDT18 PRR14L PSMA2 PSMA4 PSMA5 SLC36A1 SLC44A1 SRSF6 STAT1 SZRD1 TMEM165 TRUB2 TSR1 TSR2 TUBA1A TUBB2A UTRN ZC3H10 ZSWIM6

Column: 41598_2023_30892_MOESM3_ESM.xlsx-GSE48350-Unnamed_68
Caption: infection (Fig. 1a and Supplementary 1). Pathway Analysis of upregulated genes showed AGE-RAGE and p5**3**  Supplementary Information 3
Genes (41): AIDA BCAS3 C1QTNF6 CITED2 DUSP3 FBXO24 GLYCTK H2BC21 INO80C KCNH2 KPNA4 LIN37 MAP3K7 MBLAC2 MED27 MEF2D MSH2 MTF2 NDUFS4 NIP7 NKRF PHF7 PITPNM3 PKN2 POLRMT PSMB3 PSMB7 PTAR1 PTPRS SDHAF1 SMG5 SQSTM1 STX5 TMED2 TMED9 TMEM167A UBN1 WDR37 ZBED11 ZNF438 ZSWIM3

Column: 41598_2023_30892_MOESM3_ESM.xlsx-GSE48350-Unnamed_69
Caption: infection (Fig. 1a and Supplementary 1). Pathway Analysis of upregulated genes showed AGE-RAGE and p5**3**  Supplementary Information 3
Genes (44): APEH CACUL1 CDKN2D CENPF CERS6 CHD9 CLTC DUSP1 DYNLL2 ENSA FAM181B FBXW7 FNTA GMPR HTT KPNB1 LMAN1 LRRC27 MCRS1 MMP19 MRPL44 MSH2 MSI2 NEFM NOC4L NSUN4 PDCD6 PIGL PIGV PIM2 PMS1 PRMT7 PRR14L PTRH2 RIOK1 SMS SRSF6 TUT1 URM1 VAMP4 WDR44 YPEL5 ZSWIM3 ZSWIM6

Column: 41598_2023_30892_MOESM3_ESM.xlsx-GSE48350-Unnamed_70
Caption: infection (Fig. 1a and Supplementary 1). Pathway Analysis of upregulated genes showed AGE-RAGE and p5**3**  Supplementary Information 3
Genes (42): ACTL6A AP2S1 APEH APPL1 ATAD2 CENPW CHAF1A CROT EIF1AX ELOVL5 EXOC2 FBXO28 FBXW2 FOXO1 INO80C KHNYN KMT2E LSG1 LYRM4 MBD4 MCEE MEF2D MIEF2 MRPS27 MTCH1 NCOA7 NFATC2IP OTUD7B PSMB3 QSOX2 RAPGEF3 SDAD1 SRSF7 SSR2 TLCD1 TMEM68 TOM1 TRAPPC10 TSR3 TUT1 UTP25 VPS13C

Column: 41598_2023_30892_MOESM3_ESM.xlsx-GSE48350-Unnamed_71
Caption: infection (Fig. 1a and Supplementary 1). Pathway Analysis of upregulated genes showed AGE-RAGE and p5**3**  Supplementary Information 3
Genes (45): AIFM1 APEX2 ATAD2 CAMLG CTNNBIP1 DMTF1 DNAJC8 ELP5 ETF1 FADS3 GART GPRC5B HYCC2 IFT140 INO80C KHDRBS1 MAP3K8 MBD6 MBLAC1 MTCH2 MYBBP1A NFATC2IP NKRF NOC4L NRAS PCMTD2 PLOD3 PSMB1 PSMB3 QTGAL RAP1GAP RICTOR RNASET2 SF3B4 SIRT6 SMYD5 STAT1 TIGD3 TRAPPC10 TRUB2 TTC9C TXNDC9 UBE2E1 UBN1 ZC3H10

Column: 41598_2023_30892_MOESM3_ESM.xlsx-GSE48350-Unnamed_72
Caption: infection (Fig. 1a and Supplementary 1). Pathway Analysis of upregulated genes showed AGE-RAGE and p5**3**  Supplementary Information 3
Genes (43): APEH ATAD2 ATL3 ATP11B ATXN1 BRD9 CCNT1 CHST1 CNOT6L COL22A1 COPZ1 DHPS EEA1 EMP3 EXOC7 FBXW7 GMPS GPR3 KHDRBS1 KIAA2013 KMT2C LNP1 LYRM1 MAP3K8 MFN2 MRPL49 NEK2 OAT PCMTD1 PIGL PRMT8 SNX17 SNX25 SRSF5 STAT3 STX5 SYNCRIP TRIM5 TSR3 TXNDC9 ZNF224 ZNF592 ZNF77

Column: 41598_2023_30892_MOESM3_ESM.xlsx-GSE48350-Unnamed_73
Caption: infection (Fig. 1a and Supplementary 1). Pathway Analysis of upregulated genes showed AGE-RAGE and p5**3**  Supplementary Information 3
Genes (43): ABI2 ABRACL ACTL6B AKAP13 APEX1 ATXN3 CASD1 FBXO22 GNL2 HEY2 LRRC28 MAP3K9 MEF2D MRPS7 NEDD8 NEFL NEK8 NIP7 NUDT22 OFD1 P4HTM PAFAH1B1 PNKP RICTOR RPL10 RPL15 SAV1 SIRT2 SRSF6 STX5 STX7 TARBP2 TM9SF2 TMCO1 TMEM106A TMEM9 TUBA4A TXNDC9 UQCRB VPS13A WDR37 ZBTB24 ZNF77

Column: 41598_2023_30892_MOESM3_ESM.xlsx-GSE48350-Unnamed_74
Caption: infection (Fig. 1a and Supplementary 1). Pathway Analysis of upregulated genes showed AGE-RAGE and p5**3**  Supplementary Information 3
Genes (45): ACLY ANXA2 ASAH1 ATG101 ATP11A ATXN7 BBOX1 CENPW CREM CYP20A1 DCBLD2 DUSP6 FBXO11 FBXO25 HELLS JAK2 LIN37 LRRC27 MALSU1 MAP3K7 MBD4 MEF2D MRPL46 MSL2 NKTR NOC4L NUDT21 PET117 PMS1 PSMC2 PTAR1 RHOQ SLC35G2 SLC39A13 SMYD5 SRSF7 TAOK2 TARBP2 TCP11L1 TMEM120B TOMM40L VAMP3 XPO6 ZBED11 ZBTB44

Column: 41598_2023_30892_MOESM3_ESM.xlsx-GSE48350-Unnamed_75
Caption: infection (Fig. 1a and Supplementary 1). Pathway Analysis of upregulated genes showed AGE-RAGE and p5**3**  Supplementary Information 3
Genes (44): ACAP2 ANKIB1 ATL1 CASD1 CCNDBP1 COPZ1 CRBN DFFA EDN1 EIF1AD FBXO42 FBXW2 FOSB G3BP1 GGA2 HELLS JAK2 KMT2E LRRC41 LYRM2 MANEAL MBD6 MIEF1 MRPL47 MYBBP1A NFATC2IP NUDT21 P2RY14 PCYT2 PGAM1 PKN2 PMS1 RPL10 SAMD4B SLC14A1 SRCIN1 STAU2 STK40 TNFRSF1B TSR1 UROD ZNF3 ZNF335 ZSWIM3

Column: 41598_2023_30892_MOESM3_ESM.xlsx-GSE48350-Unnamed_76
Caption: infection (Fig. 1a and Supplementary 1). Pathway Analysis of upregulated genes showed AGE-RAGE and p5**3**  Supplementary Information 3
Genes (45): AP4S1 ARCN1 ATAD2 CENPF DMTF1 EBAG9 EXOC8 FBH1 FBXO42 FH G3BP1 G3BP2 LYPLA1 MAP3K7 MBD6 NIPA2 NRAS PET117 PIAS2 PMVK PRMT8 RABGGTA RINT1 SDAD1 SEZ6 SIRT2 SIRT3 SNX17 SRCIN1 SYP TARBP1 TCF12 TIMM13 TRAPPC10 TSR2 USP19 WDR20 YLPM1 YPEL5 ZBTB16 ZBTB44 ZNF207 ZNF367 ZNF451 ZSWIM3

Column: 41598_2023_30892_MOESM3_ESM.xlsx-GSE48350-Unnamed_77
Caption: infection (Fig. 1a and Supplementary 1). Pathway Analysis of upregulated genes showed AGE-RAGE and p5**3**  Supplementary Information 3
Genes (45): AP3B2 AP4S1 APOLD1 CCNT1 CDKL3 CENPI CEP68 CERS6 CIAPIN1 CSNK1A1 DMTF1 DNAJB6 EBAG9 EMP1 FBXO16 FOS FSTL5 GRN IL6ST MATCAP1 MNT MRPL52 MSH2 NAE1 NDOR1 NEK6 NUDT21 PET100 PET117 PGK1 PSMA7 PSMB3 PSMB7 RAD51B SFTPD SRSF3 SSR4 STAT3 TARBP2 TMEM120B TOM1 TTLL5 ZNF451 ZNF77 ZNF879

Column: 41598_2023_30892_MOESM3_ESM.xlsx-GSE48350-Unnamed_78
Caption: infection (Fig. 1a and Supplementary 1). Pathway Analysis of upregulated genes showed AGE-RAGE and p5**3**  Supplementary Information 3
Genes (44): ADAM28 ARFRP1 BRIX1 BYSL CTNNBIP1 DYNLL2 ETNK1 EXOSC9 FBH1 FBXO22 FUS GOT1 HSBP1 JOSD1 KIAA2013 LIN37 LY86 MDH1 MIMS1 NAB1 NAE1 PDE4D PKP4 RPUSD4 SLC25A44 SLC27A4 SMCR8 SNX17 SNX29 SRSF3 SRSF5 STX6 TEX14 TFE3 TMEM165 TMEM167A TMEM69 USP9X WDR37 YPEL1 YPEL2 YPEL3 ZKSCAN2 ZNF451

Column: 41598_2023_30892_MOESM3_ESM.xlsx-GSE48350-Unnamed_79
Caption: infection (Fig. 1a and Supplementary 1). Pathway Analysis of upregulated genes showed AGE-RAGE and p5**3**  Supplementary Information 3
Genes (41): ATAD2 BMF DUSP1 DYNLL1 ELOVL6 EMP1 FBXO28 FOXN3 FUS GET3 GPR153 HTT IP6K1 KHDRBS1 LIMS1 MED27 MTCH1 NRAS PLOD3 PSMB2 PSMB4 RPP14 SIRT5 SLC25A46 SMYD3 SNX29 SPSB3 SRSF5 SRSF6 STX7 STYX SYN1 TAOK2 TMCO1 TMEM33 TOP1 TSR1 UROD YPEL5 ZBED11 ZNF436

Column: 41598_2023_30892_MOESM3_ESM.xlsx-GSE48350-Unnamed_80
Caption: infection (Fig. 1a and Supplementary 1). Pathway Analysis of upregulated genes showed AGE-RAGE and p5**3**  Supplementary Information 3
Genes (40): ABLIM2 ADAM23 AMER3 BNIP3L CCDC6 CCNT1 CINP COBL DCTPP1 DDB1 EBAG9 EEF2 ELOVL5 FBXW9 GOPC GPR153 H2BC21 INO80D IP6K1 LETM1 MBD5 MPV17L2 MTF2 NEK2 NEK8 NOP16 NUDT21 PAIP1 PSMB3 PTPRE RHOF SIRT3 SNX17 SQSTM1 SRP72 SRSF6 STAT3 TMEM160 TMEM167A ZSWIM6

Column: 41598_2023_30892_MOESM3_ESM.xlsx-GSE48350-Unnamed_81
Caption: infection (Fig. 1a and Supplementary 1). Pathway Analysis of upregulated genes showed AGE-RAGE and p5**3**  Supplementary Information 3
Genes (43): AJUBA APEX1 APOLD1 BRD9 BZW2 DDB2 ETNK1 FBXO11 FBXO24 FOS FOXN2 FRYL GAPDH HPS3 IFT140 KPNA2 LRRC73 MBD6 MRPL45 NCF2 NOP16 PDCD6 PSMA5 RABAC1 RANBP2 RNF167 RPL15 SAMD4B SEZ6 SIRAL2 SRSF7 STK24 TMEM59 TMEM68 TSR2 TTLL5 TUT1 TXNDC9 UFC1 UGP2 UROS VPS33A ZNF697

Column: 41598_2023_30892_MOESM3_ESM.xlsx-GSE48350-Unnamed_82
Caption: infection (Fig. 1a and Supplementary 1). Pathway Analysis of upregulated genes showed AGE-RAGE and p5**3**  Supplementary Information 3
Genes (44): ARPC2 BZW1 CCT8 CDKN3 CRIP2 DRAM1 EXOC3 EXTL3 FAM13C FBXO24 FBXO25 FRYL GET3 HPS5 INO80C KMT2C LENG1 MSI2 MTSS1 NCF4 NCOR2 PMS1 POLRMT PSMB1 PSMC1 PTRH1 PTRH2 RIC1 ROM1 SF3B1 SLC25A46 SLC27A4 SNX15 SP3 SRSF8 TAOK1 TBXAS1 TRIM56 TSR1 UROS YRDC YWHAZ ZNF341 ZNF77

Column: 41598_2023_30892_MOESM3_ESM.xlsx-GSE48350-Unnamed_83
Caption: infection (Fig. 1a and Supplementary 1). Pathway Analysis of upregulated genes showed AGE-RAGE and p5**3**  Supplementary Information 3
Genes (45): ANKIB1 ANKRD54 BOD1L1 CCDC6 CDC14B CINP CNPY2 DMXL1 DMXL2 EEF1E1 ETNK1 ETV5 EXOC1 FBXO24 FBXO32 FBXW2 FSTL5 GPR65 ITPKB KMT2E KPNA1 LRRC58 MICOS10-NBL1 MRE11 MSH2 NCDN NKTR NUDT18 P4HTM PIN4 PKN2 PLOD3 PRKN SARM1 SLC25A28 SRSF1 STAT6 TCF12 TOX4 TTLL5 UQCRQ USP9X YPEL2 ZNF414 ZNF696

Column: 41598_2023_30892_MOESM3_ESM.xlsx-GSE48350-Unnamed_84
Caption: infection (Fig. 1a and Supplementary 1). Pathway Analysis of upregulated genes showed AGE-RAGE and p5**3**  Supplementary Information 3
Genes (44): ADRB3 BCAR3 CAMK2N2 CIAPIN1 CNTROB DMTF1 EIF4ENIF1 FOS FRYL GRAMD1B IK INO80D IPO8 KMT2A MLLT1 NEK1 NOP10 OSBP PARD3B PEX16 PIAS2 PKN2 PSMA3 PSMB3 RORA RPL18 SP1 SP3 SRSF3 STAT3 STX5 TMEM167A TMEM18 TP53I11 TRMT10C TUT1 UAP1 UBE2G2 UQCRB WDR27 YPEL2 YPEL5 YTHDF3 ZNF451

Column: 41598_2023_30892_MOESM3_ESM.xlsx-GSE48350-Unnamed_85
Caption: infection (Fig. 1a and Supplementary 1). Pathway Analysis of upregulated genes showed AGE-RAGE and p5**3**  Supplementary Information 3
Genes (45): ACAP2 APEH APEX1 AREL1 CDC123 CHP1 CLPTM1L CNTROB CRAT CSE1L CSNK1A1 DYNLL1 E2F2 EIF4EBP2 FBXO42 FNTA FOXC1 GOLIM4 HEATR5A INO80C ITGB5 KMT2C LDLR MIPEP MNAT1 NCDN NUDT15 PABPC1 PKP4 PMPCA PTH2 PTRH1 PUS10 RANBP1 RIF1 RNF19A SF3B5 SLC17A6 SPDEF TBX3 UAP1 URM1 USP9X YPEL2 YPEL3

Column: 41598_2023_30892_MOESM3_ESM.xlsx-GSE48350-Unnamed_86
Caption: infection (Fig. 1a and Supplementary 1). Pathway Analysis of upregulated genes showed AGE-RAGE and p5**3**  Supplementary Information 3
Genes (43): ANKIB1 AP4S1 ATRNL1 CELF2 DLD ECHS1 FAM204A FBXO42 INO80B KRCC1 LRCH3 LRCH4 LRRC41 MAP3K7 MBD4 MLLT6 MPV17L2 MTCH1 NCDN NDOR1 NUDT12 PIM2 PSMA2 RABGAP1 RIC3 RMND1 SF3B2 SOD1 SRSF3 SRSF6 STK16 TBL1X TM9SF4 TMEM106A TMEM167A TOM1 TSR2 UBE2D2 UTP3 VPS33A ZNF653 ZNF692 ZSWIM3

Column: 41598_2023_30892_MOESM3_ESM.xlsx-GSE48350-Unnamed_87
Caption: infection (Fig. 1a and Supplementary 1). Pathway Analysis of upregulated genes showed AGE-RAGE and p5**3**  Supplementary Information 3
Genes (44): ABCF2 ACAT2 ALAS1 BNIP3L BYSL CSE1L DRAM1 ETFA EXOSC3 FBXO24 FBXW9 FNTA GPR68 GTF2A2 HPS6 KIDINS220 KPNA4 KPNB1 LIN37 LRCH3 MAP3K5 MIB1 MTCH2 NAB1 NCOR2 NFE2L2 PDCD6 PELI1 PKN2 PMPCA PPP1R13B PSMB5 PTEN RIC1 RNF44 RNMT SLC43A3 TPK1 TXNDC9 VAMP3 WNT7B WWOX ZBTB20 ZKSCAN8

Column: 41598_2023_30892_MOESM3_ESM.xlsx-GSE48350-Unnamed_88
Caption: infection (Fig. 1a and Supplementary 1). Pathway Analysis of upregulated genes showed AGE-RAGE and p5**3**  Supplementary Information 3
Genes (45): APEH ARRB1 BCL2L11 BOD1L1 DRAP1 EMC6 FAM204A FBXO24 FBXW7 GABRD GOLIM4 GOLM2 HSP90AB1 HSPA1L KIAA2013 LRRC58 LYRM4 MAP2K1 MAP3K6 MAP3K8 MCRS1 MIPEP MRPL57 NFATC2IP NIP7 PAFAH1B1 PET100 PEX16 PIGB PLIN3 PPM1L PTEN RGP1 RIF1 RMND1 SLC20A1 SRSF8 TASOR2 TRIM46 TTC9C UBALD2 UBE2D2 UBE2E3 YPEL5 ZKSCAN2

Column: 41598_2023_30892_MOESM3_ESM.xlsx-GSE48350-Unnamed_89
Caption: infection (Fig. 1a and Supplementary 1). Pathway Analysis of upregulated genes showed AGE-RAGE and p5**3**  Supplementary Information 3
Genes (44): AP4S1 CCDC68 CDC25A COX4I1 CXCR4 DMXL1 EIF1AX ELP2 ETFA FAM13C FAM204A FBXO24 FBXO28 FRY GPR158 HIPK1 HMGN2 KHDRBS1 KMT2E MATCAP1 MPC2 MPV17L2 MTCH1 MYBBP1A NDE1 NUDT15 NUDT18 NUMA1 PLIN3 RBM39 RESF1 RPL18 SMYD3 SNAP23 SOCS7 SPAG1 SPATA2 STX7 STYXL1 TRUB1 UBQLN1 URM1 USP3 ZNF592

Column: 41598_2023_30892_MOESM3_ESM.xlsx-GSE48350-Unnamed_90
Caption: infection (Fig. 1a and Supplementary 1). Pathway Analysis of upregulated genes showed AGE-RAGE and p5**3**  Supplementary Information 3
Genes (45): AKAP6 AP2M1 APIP CAPZB DYRK1B E2F1 EIF1AD EIF4ENIF1 ERCC8 ETFB EXOSC2 FBXO22 FBXW9 FGD4 GRN GSTT1 HNRNPA3 HPS6 LRCH3 LRPPRC MAX MTCH2 NEK2 NOP16 NPAS4 NPDC1 NUDT15 NUDT19 OAT PLOD3 PPP1R2 PSMC4 PTEN RPL10 SAMD4A STK11 TASOR TASOR2 TMEM120B TSR3 UBE2E2 UBE2G2 ZBTB20 ZNF445 ZNF77

Column: 41598_2023_30892_MOESM3_ESM.xlsx-GSE48350-Unnamed_91
Caption: infection (Fig. 1a and Supplementary 1). Pathway Analysis of upregulated genes showed AGE-RAGE and p5**3**  Supplementary Information 3
Genes (43): ANAPC5 AP4M1 ARL3 ARPC4 ATL3 ATP11B CCNT1 CDC25A DEDD DHRS3 DR1 ECE2 FBXO24 GABBR2 GGA3 IRAG2 ISY1 LAMTOR5 LAPTM4B MAP3K7 MLLT3 NADK2 NDOR1 NUDT15 PGLS PNISR PURA RORA RUVBL2 SLC25A45 SMIM12 SNX17 SPTY2D1 STAT3 STK16 SZRD1 TOM1 TRIM47 TTC9C TUBB4B UAP1 UBALD2 UQCRQ

Column: 41598_2023_30892_MOESM3_ESM.xlsx-GSE48350-Unnamed_92
Caption: infection (Fig. 1a and Supplementary 1). Pathway Analysis of upregulated genes showed AGE-RAGE and p5**3**  Supplementary Information 3
Genes (44): ACP1 AP2M1 APEX1 ATP5F1A BCAS3 BLCAP BMF BYSL CDC73 CORO2A E2F2 ETFB FBXO21 FBXW2 GABRA1 HSPA14 HTT LENG1 MAP3K7 MAP4K4 MATCAP1 MAZ MED31 MLLT6 MSI2 NFATC2IP NOC4L NUDT13 OSBP PRADC1 PSMB2 PTEN RBX1 SCAF4 SNRNP200 SP3 SPRY4 SPRYD4 STYX SUMO3 TOM1 USP3 WDR12 ZBTB24

Column: 41598_2023_30892_MOESM3_ESM.xlsx-GSE48350-Unnamed_93
Caption: infection (Fig. 1a and Supplementary 1). Pathway Analysis of upregulated genes showed AGE-RAGE and p5**3**  Supplementary Information 3
Genes (41): ANKMY2 AP4M1 CCDC6 CCNDBP1 CDKL3 EFCAB11 FAM204A FNTB GFPT1 HIPK3 IP6K1 KAT6B KPNA4 LENG1 LRCH4 ME2 MICOS10 NOC4L NOXA1 NUDT18 OLFM3 PDAP1 PDCD6 PEX13 RIC3 SLC36A1 SLC36A4 SNAP29 SRSF7 STK11 TASOR TIMM13 TM9SF2 TOM1 UBFD1 VPS13D WDR18 ZBTB37 ZKSCAN8 ZNF443 ZSWIM3

Column: 41598_2023_30892_MOESM3_ESM.xlsx-GSE48350-Unnamed_94
Caption: infection (Fig. 1a and Supplementary 1). Pathway Analysis of upregulated genes showed AGE-RAGE and p5**3**  Supplementary Information 3
Genes (44): ABLIM1 ARL8B ARNT ARPC2 BCAS3 BNIP3L CA10 CLPTM1 DMTF1 EEF1AKMT3 EIF5A G3BP1 KCNB1 LYRM1 MAF MAP3K8 MIEF1 MNAT1 MORF4L2 MTX3 NEK2 NENF NFATC2IP NGRN NOP16 NUDT15 PRADC1 PSMB4 PTAR1 PTPN12 RNF44 RUVBL2 SIRAL2 SKI SOCS2 SPSB3 TBXAS1 TM9SF3 TRIM44 TSR1 UBE2D3 WDR13 YAF2 ZNF207

Column: 41598_2023_30892_MOESM3_ESM.xlsx-GSE48350-Unnamed_95
Caption: infection (Fig. 1a and Supplementary 1). Pathway Analysis of upregulated genes showed AGE-RAGE and p5**3**  Supplementary Information 3
Genes (44): AGTPBP1 ANKRD54 AP3D1 ARL13B ATXN3 CASD1 CDC73 E2F7 EBAG9 FBH1 FNTA GOLIM4 HIPK3 HLA-DMA HSPA13 KCNB1 KMT2E LPCAT3 LRCH3 LYRM1 MAP3K6 MAP3K7 MAP3K9 MSH3 NEK7 OSBP PEX14 PGK1 RANBP9 RBM14-RBM4 SLC25A42 SMIM14 SNAP29 SNX15 SP3 SPG11 SPTB SUMO1 TMEM65 UBE2E1 VPS13C ZNF414 ZNF438 ZNF689

Column: 41598_2023_30892_MOESM3_ESM.xlsx-GSE48350-Unnamed_96
Caption: infection (Fig. 1a and Supplementary 1). Pathway Analysis of upregulated genes showed AGE-RAGE and p5**3**  Supplementary Information 3
Genes (42): ACTR3 ANKRD46 APIP APTX BRIX1 CDKL3 DDOST EIF5B FBXW7 GATB KIAA0232 KIAA1549 LAMTOR4 LAPTM4B LHFPL4 LIMS1 LRCH4 LRRC59 MAP3K9 MICALL2 NHP2 NRAS NUDT13 PRP4K PSMB6 RBBP6 RICTOR RIF1 RLIM RNASET2 SH3GLB1 SLC38A7 SMIM12 SNAP29 SRSF3 STYX THNSL1 TMCO1 TOM1 UBN2 UROD ZNF655

Column: 41598_2023_30892_MOESM3_ESM.xlsx-GSE48350-Unnamed_97
Caption: infection (Fig. 1a and Supplementary 1). Pathway Analysis of upregulated genes showed AGE-RAGE and p5**3**  Supplementary Information 3
Genes (40): AP2S1 CABLES2 CRAT CSE1L DDI2 DGCR2 DHPS DHRS3 EIF5A FRYL GGA2 HIPK2 IST1 LRCH3 LRRC57 MAP3K7 MSX1 NFATC2IP NIT1 NT5C3A PPP1R16B PSMB1 PSMB5 PTEN RPA2 SMIM14 SMYD4 SP1 SRSF3 THOC6 TTC9B UROD UTRN VPS13C ZKSCAN4 ZNF346 ZNF436 ZNF443 ZNF445 ZNF451

Column: 41598_2023_30892_MOESM3_ESM.xlsx-GSE48350-Unnamed_98
Caption: infection (Fig. 1a and Supplementary 1). Pathway Analysis of upregulated genes showed AGE-RAGE and p5**3**  Supplementary Information 3
Genes (42): AAGAB ANKRD13D AP2B1 AP2M1 ATP11B BLTP3B BNIP3L CDKN3 EIF5B ETFA FBH1 FBXW9 GOLIM4 IP6K1 IST1 JAZF1 LRCH3 LYRM1 MCFD2 MSL2 NECAP2 NMNAT2 OSBP PGLS PSMB2 PSMB3 PSMC5 RINT1 RPL15 SLC25A42 SLC36A1 SP3 SPATA2 SRSF5 SYF2 TXNDC9 VPS13A VPS13C VPS33B ZNF345 ZNF420 ZSWIM6

Column: 41598_2023_30892_MOESM3_ESM.xlsx-GSE48350-Unnamed_99
Caption: infection (Fig. 1a and Supplementary 1). Pathway Analysis of upregulated genes showed AGE-RAGE and p5**3**  Supplementary Information 3
Genes (41): ACAP2 ACTR2 ANKRD39 ARFGAP1 ARL3 ATP8A1 BMP2K CDKL5 ECE2 EIF1AX EIF5B FBXO11 FBXW2 FBXW9 GTF2H3 HSP90AB1 IPPK KCNH3 LEO1 LRCH4 MAP3K9 MSL2 NEK9 NKTR PAIP2 PGLS PKP4 PNMA2 PSMB1 PTPN1 RYBP SLC38A2 SRSF6 TNFRSF11B TSEN2 TTLL1 USP9X VPS13A XTBD1 YAF2 ZNF207

Column: 41598_2023_30892_MOESM3_ESM.xlsx-GSE48350-Unnamed_100
Caption: infection (Fig. 1a and Supplementary 1). Pathway Analysis of upregulated genes showed AGE-RAGE and p5**3**  Supplementary Information 3
Genes (42): ACTR8 ANKRD54 ARL4D BCAS3 BICD1 CNPY2 COX4I1 ECE1 EIF1AD EIF5B FBH1 FHIT FIG4 FTO HJURP HNMT HPS3 KCNJ6 LENG1 MAPKAPK2 MFN2 MORN2 NDE1 NFIA NOP16 PIAS2 PMS1 POLRMT RAD23B SLC16A6 SMIM13 SMYD5 TOM1 TRIM37 TRIM58 UBALD2 UBE2D2 YAF2 YIF1A ZNF341 ZNF443 ZNF555

Column: 41598_2023_30892_MOESM3_ESM.xlsx-GSE48350-Unnamed_101
Caption: infection (Fig. 1a and Supplementary 1). Pathway Analysis of upregulated genes showed AGE-RAGE and p5**3**  Supplementary Information 3
Genes (43): ACTR3 AGTPBP1 AP4M1 ARL3 ATXN7 B3GALT6 BZW2 CASD1 CENPW COMMD10 CSNK1A1 CYP20A1 DCTPP1 DMTF1 EFCAB11 ETFA FBXO11 FBXO22 GOLM2 GSTA4 HPS5 IST1 KPNA3 KPNB1 LCOR MAP3K1 MBD1 NDOR1 NRBP1 PCCA PMPCA PPP1R12A PSMC5 RABGGTA RBX1 RNASET2 S100A4 STX5 STXBP5L TRIM32 UQCRB ZNF200 ZNF582

Column: 41598_2023_30892_MOESM3_ESM.xlsx-GSE48350-Unnamed_102
Caption: infection (Fig. 1a and Supplementary 1). Pathway Analysis of upregulated genes showed AGE-RAGE and p5**3**  Supplementary Information 3
Genes (44): AAGAB ARL1 ATAD2 BNIP3L BOD1L1 BZW1 C1D DDI2 DHPS DMTF1 ETFB FBXW7 GLYR1 GRIN1 HPS5 KPNA3 LENG1 MDH2 MFNG MOB4 MPV17L2 MSL2 NFIB NPAS4 PCCB PEF1 PPP1CC PRADC1 RABAC1 SEC23IP SH2D5 SLC25A11 SLC38A9 SMIM13 ST6GALNAC3 STAT1 STAT3 STK36 STX7 TNFRSF1B TRMT10C TSR2 UNC79 ZNF436

Column: 41598_2023_30892_MOESM3_ESM.xlsx-GSE48350-Unnamed_103
Caption: infection (Fig. 1a and Supplementary 1). Pathway Analysis of upregulated genes showed AGE-RAGE and p5**3**  Supplementary Information 3
Genes (43): ANAPC7 APEX2 CERS6 CFL1 CREM DHPS DMTF1 ECE2 EEF2 ETF1 FBH1 GATC HDGF ISG20L2 KCNH7 KCNS2 LRRC28 MEF2D MSL1 PET100 PLCL2 PPP1CC RAD23B RINT1 RLIM S100A6 SEC22C SLC25A14 SLC25A46 SLC38A7 SMIM19 SMYD3 SNAP29 SRSF3 SRSF5 SRSF6 TAOK2 TOP1 TRIM33 UBFD1 YRDC ZBTB20 ZNF791

Column: 41598_2023_30892_MOESM3_ESM.xlsx-GSE48350-Unnamed_104
Caption: infection (Fig. 1a and Supplementary 1). Pathway Analysis of upregulated genes showed AGE-RAGE and p5**3**  Supplementary Information 3
Genes (42): ABITRAM ACAP2 AP4M1 ARFGAP2 BNIP3L BRIX1 CDK5R1 DDOST EIF1AX EIF4ENIF1 FBXO24 GAPDH GLYCTK ICAM5 IP6K3 IST1 LRRC57 LY96 MAP3K8 MSL2 NUDT21 ORC4 PKP4 POLRMT PPP1R15A PRPS1 QKI SAMD4B SH3BP5L SLX9 SNAP47 SNRPC SPG11 SRSF11 SRSF5 SRSF8 STAT3 STYK1 TAOK1 TRIP13 TSR1 ZNF438

Column: 41598_2023_30892_MOESM3_ESM.xlsx-GSE48350-Unnamed_105
Caption: infection (Fig. 1a and Supplementary 1). Pathway Analysis of upregulated genes showed AGE-RAGE and p5**3**  Supplementary Information 3
Genes (43): ARL8B ARPC2 ATAD2 ATRN BCL2L11 BMP2K BSG BTBD1 BZW2 CANT1 CFL1 EBAG9 EIF5A FBXO11 GNL3L GRIA4 HM13 HMGN2 KMT2C MBD6 NARF NDUFA13 PHLDB3 PPM1L PRADC1 RABGGTA RBM14-RBM4 SARM1 SLC38A2 SNX17 SPATA2 SRF SRSF3 SRSF5 SRSF6 STAT3 STX7 TOP1 TTC9C VPS13B VPS33A WDR12 ZBTB37

Column: 41598_2023_30892_MOESM3_ESM.xlsx-GSE48350-Unnamed_106
Caption: infection (Fig. 1a and Supplementary 1). Pathway Analysis of upregulated genes showed AGE-RAGE and p5**3**  Supplementary Information 3
Genes (42): ACAT2 ARFGAP2 ATG101 B9D1 BCAS3 BMP2K CDC25A DHRS3 G3BP1 GLYR1 HM13 IL6ST KLF4 LAPTM5 LRP4 LY86 MAEA MDH1 MSL1 NAF1 NIT1 NOP16 PPP1R12A PUS10 ROCK2 RPP30 SLC39A3 SRRD SRSF1 SRSF7 TMCO1 TRIM25 UAP1 UBALD1 UBALD2 UBE2E1 UBE3C UQCRQ ZBTB37 ZNF207 ZNF431 ZNF436

Column: 41598_2023_30892_MOESM3_ESM.xlsx-GSE48350-Unnamed_107
Caption: infection (Fig. 1a and Supplementary 1). Pathway Analysis of upregulated genes showed AGE-RAGE and p5**3**  Supplementary Information 3
Genes (42): ARFGAP2 ARL16 ARPC3 CCDC6 CDK5R1 CNPY2 DHPS ETF1 FAABTP FIG4 FTSJ1 GTF2H3 HPS5 IL6ST INO80C LENG1 LIN7C NACC1 NEMF NPAS4 PGK1 PLOD3 PODNL1 POLRMT PRDM4 RNASET2 SLC16A6 SNRNP200 SPATA7 SRF SRSF1 SRSF5 SRSF8 TNFRSF10B TSPAN32 U2SURP USP3 UTP3 ZBED11 ZBTB48 ZFAND5 ZNF430

Column: 41598_2023_30892_MOESM3_ESM.xlsx-GSE48350-Unnamed_108
Caption: infection (Fig. 1a and Supplementary 1). Pathway Analysis of upregulated genes showed AGE-RAGE and p5**3**  Supplementary Information 3
Genes (42): ACLY AGBL3 ARFGAP2 ATP10D ATRX CDC25A CDC42 CFDP1 E2F2 E2F3 EEF2 EIF4EBP2 ELP5 FBXW2 FTO GOT1 INO80C KPNB1 KRIT1 LRRC58 MAP3K8 MCRS1 NOXA1 OLFM1 PCCB PCYOX1L PIAS2 QKI RAB3C RIF1 RMND1 RYBP SLC25A4 SMCR8 SPATA7 SRSF6 SULF2 SYF2 UBE3B UROD WWC2 ZNF430

Column: 41598_2023_30892_MOESM3_ESM.xlsx-GSE48350-Unnamed_109
Caption: infection (Fig. 1a and Supplementary 1). Pathway Analysis of upregulated genes showed AGE-RAGE and p5**3**  Supplementary Information 3
Genes (42): ACLY ADCYAP1 ANKRD13A ARCN1 ARL4D ASXL1 ATAD2 ATP9B BMP2K BTD C1D FBXO11 FBXO32 FUS FYN HPS6 INO80B KMT2E LAMTOR2 LRRC59 LY6E LYRM4 MALT1 MSH2 NDOR1 OGDHL PTAR1 PTEN RBX1 RUVBL2 SHC3 SLC25A15 SP3 SRF SRSF7 TAOK1 TMEM11 TOP1 UBE2D1 UBQLN1 VPS26C YARS2

Column: 41598_2023_30892_MOESM3_ESM.xlsx-GSE48350-Unnamed_110
Caption: infection (Fig. 1a and Supplementary 1). Pathway Analysis of upregulated genes showed AGE-RAGE and p5**3**  Supplementary Information 3
Genes (43): ABHD2 ABI1 ACAP2 AP4M1 ARL8B ARPC4 BOD1L1 BYSL CNTROB DCTPP1 DMTF1 DMXL2 E2F7 ETF1 FAM204A G3BP2 HAX1 INO80B KDSR LENG1 LRRC8B LYRM7 MATCAP1 MDM2 MRTO4 NSMAF OLFM3 OSBP PCCA PEF1 PHKB REST RNF44 SALL1 SOAT1 SRM SRSF1 SRSF3 SSB STAT3 TOP1 TRIM46 ZNF335

Column: 41598_2023_30892_MOESM3_ESM.xlsx-GSE48350-Unnamed_111
Caption: infection (Fig. 1a and Supplementary 1). Pathway Analysis of upregulated genes showed AGE-RAGE and p5**3**  Supplementary Information 3
Genes (44): ABI1 ACAP2 ACO2 ANAPC5 ARHGDIB ARL8B ARPC4 BTN2A2 CDKL3 CERT1 CYB5B EIF1AD EIF4EBP2 FHIT FSCN1 GNPDA1 INO80C INO80D MRPL2 NFKB1 NUDT21 PBXIP1 PCCB PKP4 RHOBTB3 RLIM S100A6 SLC12A4 SLC8A2 SLC9A7 SMCR8 SNAP47 SYF2 TARBP2 TMEM18 TNFRSF21 TOM1 TRIM13 TXNL1 UBQLN1 USP7 UST YPEL3 ZNRF1

Column: 41598_2023_30892_MOESM3_ESM.xlsx-GSE48350-Unnamed_112
Caption: infection (Fig. 1a and Supplementary 1). Pathway Analysis of upregulated genes showed AGE-RAGE and p5**3**  Supplementary Information 3
Genes (42): BFSP1 BMF BYSL C1D CANT1 CCDC85B CDC42 CHCHD2 CIAPIN1 CLPTM1L DGAT2 DRAP1 EIF4E ETF1 FKBPL GOT1 HM13 KCNH2 KIAA0232 KMT2E LAMTOR3 MFNG MIPEP MMAB MSH2 MTCH1 NDOR1 NFATC2IP NFE2L2 PPP1R14C PSMC2 RIMS2 RYBP SLC9A1 SRSF3 SRSF6 TOP1 TRIM14 UBR4 UQCRB ZNF408 ZNF436

Column: 41598_2023_30892_MOESM3_ESM.xlsx-GSE48350-Unnamed_113
Caption: infection (Fig. 1a and Supplementary 1). Pathway Analysis of upregulated genes showed AGE-RAGE and p5**3**  Supplementary Information 3
Genes (43): AK3 ANAPC5 ANKRD13C ANKRD40 ARPC2 BABAM2 CCDC13 CHP1 CNTNAP2 CREM CYRIB DCTPP1 E2F3 FOXRED2 GAPDH HPS6 IL6ST INO80B IST1 KCNQ5 KMT2A LAMTOR1 MAP2K4 MAPKAPK2 MIPEP NIT1 NTRK3 NUDT21 PCDH7 PGK1 PPP1R13L PTPRE PUS10 ROCK2 RPH3A SLC25A5 SLC36A4 SLC39A9 SLCO3A1 SRSF1 SRSF7 TTC21A ZNF678

Column: 41598_2023_30892_MOESM3_ESM.xlsx-GSE48350-Unnamed_114
Caption: infection (Fig. 1a and Supplementary 1). Pathway Analysis of upregulated genes showed AGE-RAGE and p5**3**  Supplementary Information 3
Genes (40): ARL8B ARPC3 ATG101 BNIP3L BTN2A1 CCNT1 CDC5L DRAM2 EIF1AX GAPDH HPS5 INO80D KLHL6 KPNB1 MLLT1 MPC2 MSI2 NOP10 OXNAD1 RASGRF1 ROCK2 SDHD SH3BP5L SMYD5 SNAP25 SOCS2 SRF SRSF6 SSB SUMO3 TBC1D30 TMEM63A TP53INP1 TRIM37 TRIM52 TTLL5 ZBTB24 ZKSCAN2 ZNF436 ZNF689

Column: 41598_2023_30892_MOESM3_ESM.xlsx-GSE48350-Unnamed_115
Caption: infection (Fig. 1a and Supplementary 1). Pathway Analysis of upregulated genes showed AGE-RAGE and p5**3**  Supplementary Information 3
Genes (42): ATP11A BCL2L11 BRIX1 CNOT2 CTIF DLC1 DRAP1 E2F2 E2F7 ETFA FPGS HMGN2 HSP90AB1 IL6ST INO80C ISY1 KIAA0232 LIN7C MATCAP1 MYCBP2 NPTXR PFKFB2 PSMC3 RCHY1 SAT1 SLC25A42 SNAP29 SP1 SRF SRM SRSF1 SRSF5 TBX3 TRIM33 TSPAN31 TXNL1 TXNL4B UBE2D2 UBE2E3 UQCRB USP3 ZKSCAN8
